Paper: PMC10972587
Source: Rummagene, which extracts columns of genes from supplementary tables. Genes are given as human symbols even where the study used another organism, and not in the table's order.

Column: jciinsight-9-174786-s208.xlsx-Figure_4A-Unnamed_12
Genes (74): CEBPA CEBPB CEBPD CEBPG CEBPZ CREB1 CUX1 E2F1 EGR1 ESR1 ESR2 ETS1 FOS FOSB FOXH1 GATA1 GATA2 GATA3 GATA4 HIF1A IRF1 IRF2 IRF3 IRF5 IRF6 IRF7 IRF9 JUN JUNB JUND LEF1 MAX MEF2A MYB MYC NF1 NFATC1 NFATC2 NFE2 NFKB1 NFKB2 NR1I2 NR3C1 PBX1 POU1F1 POU4F1 POU5F1 PPARA PPARD PPARG SATB1 SMAD1 SMAD2 SMAD3 SMAD4 SMAD5 SMAD6 SMAD7 SMAD9 SP1 SRF STAT1 STAT3 STAT4 STAT5B STAT6 TCF3 TCF4 TFAP2A TFAP2C THRA THRB TP53 YY1
